Paper: PMC4575920
Gene lists read by software from the paper's tables and supplementary files (Rummagene). Names were converted to human gene symbols, whatever the organism studied; row order is not kept.

Column: ganc-06-328.nxml--Gene_ID
Caption: (padj≤0.05) and genes that are reported to play biological importance is given in Table **2**  Top over- and under-expressed genes in larynx and hypopharynx tumorsFCER1AKRT34TPRG1ABI3BPPRELPADH7MMP11MMP12MMP10ZFPM2AS1MMP1
Genes (10): MUC21, KRT4, TGM3, CRNN, ANGPTL1, CAPN14, MAL, SPINK8, SLURP1, TMPRSS11B

Column: ganc-06-328.nxml--Gene_ID_1
Genes (12): LGI1, SH3BGRL2, ANXA9, ATP6V0A4, KRT78, PADI1, KRT13, MMRN1, MAB21L4, SPINK5, SCEL, ENDOU

Column: ganc-06-328.nxml--Gene_ID_2
Genes (10): IGSF10, PPP1R3C, SORBS2, PKHD1L1, ANKRD35, HOPX, GBP6, RELN, SAMD5, A2ML1

Column: ganc-06-328.nxml--Gene_ID_3
Genes (10): MMP1, TPRG1, ABI3BP, PRELP, ADH7, MMP12, FCER1A, MMP11, KRT34, MMP10

Column: ganc-06-328-s001.xlsx-Supp_Table_5-Supplementary_Table_5_Significatly_up-_and_down-regulated_genes_and_miRNA_in_laryngeal_and_hypopharyngeal_tumors
Caption: of mapped reads, reads mapped to exonic, intronic and intergenic regions are provided in **Supplementary Table 3**
Genes (236): KLHL41, ABCA13, OLFM4, SLC15A1, CFTR, CYP2C18, LPO, ITLN1, SPRR2G, SERPINB3, SCARA5, LTF, FLG, CLDN10, MAGEA11, CCL8, MUC21, TGM3, MYZAP, HOPX, TNN, EPHX3, CHRDL1, CRNN, A2ML1, MX1, KRT34, PSCA, ENDOU, MYH14, GCNT3, DAPL1, WIF1, HPGD, MAMDC2, RPS6KA6, SERPINB4, SLN, KLK8, ACP3, TMPRSS11F, FOXM1, PAX1, RHCG, FAM3D, TMPRSS11A, TNFRSF12A, SERPINB2, TEX19, POF1B, CYSRT1, MUC7, STATH, MYT1L, LYPD2, UBD, MMRN1, ALDH3B2, MYL1, MYH2, CYP4B1, PRSS3, DSC1, IFIT2, VSIG10L, SNX31, HAPLN1, ELF3, SERPINB11, S100A7, BARX2, GABRP, CRISP3, NLRP7, ADGRF1, TMPRSS11E, BNIPL, LCN2, KRT13, TPRG1, SCEL, COL22A1, IL36A, CLCA4, ELAPOR1, PADI1, CEACAM5, PPP1R3C, EPGN, RCCD1, AMTN, SH3BGRL2, EHF, MAGEA4, TKTL1, IFI6, SPRR3, IL6, VSIG2, NOS2, MAL, SPINK8, MTARC1, UPK1B, BRDT, PAGE2, SPINK5, SBSN, CIDEB, C6orf15, MUC22, PRAME, IL24, MYBPC1, MUC19, NCCRP1, IGF2BP1, SUSD4, OR7C1, PRH1, RNF212, CYP26A1, TMEM45B, SERPINB10, FCER1A, GPR158, CKM, C7, SPRR2E, AKR1B10, GRHL3, ANXA9, PRELP, PADI3, KRT1, ALDH3A1, MMP7, COL10A1, APLN, TTN, SORBS2, CXCL11, XIRP2, MYH7, GBP6, KLK13, PKHD1L1, SPNS2, CAPN14, LCE3E, ABCA12, ATP13A4, FUT3, RSAD2, IGSF10, SAA1, CXCL2, DEFB1, MYOC, SPRR2A, NRAP, KRT15, VTCN1, MMP3, CNFN, TMPRSS11D, LAIR2, PIP, CYP4F3, IL1B, GPR15LG, CXCL17, MYL2, SLC16A9, SPINK7, G0S2, ADH1B, ANKRD35, OGN, SAMD5, KRT4, IL36G, FUT6, S100P, PRSS27, TMPRSS2, RELN, OMD, MMP11, CXCL13, ARG1, MMP13, ADH7, ACTA1, KLK11, CEACAM6, SLC5A7, CEACAM7, ATP6V0A4, ADAMDEC1, SPRR2D, CES1, MMP1, HOXD13, S100A7A, BICDL2, RAB25, IFIT1, CST4, CAVIN2, CILP, MMP10, IFIT3, KRT78, SLURP1, TTC9, MAB21L4, ZNF750, MUC1, KRT24, CRCT1, WNK2, LGI1, GGT6, TMPRSS11B, MYL11, CXCL10, MUC15, MB, MAGEC2, ABI3BP, TFF1, PRH2, ANGPTL1, CRABP2, UPK1A

Column: ganc-06-328-s001.xlsx-Supp_Table_5-Unnamed_1
Caption: of mapped reads, reads mapped to exonic, intronic and intergenic regions are provided in **Supplementary Table 3**
Genes (237): FUT6, MUC19, SERPINB4, A2ML1, MYH2, TMPRSS11E, CAVIN2, TMPRSS11B, RPS6KA6, STATH, PRAME, MYBPC1, HAPLN1, KRT24, CXCL17, CRISP3, KRT34, IGSF10, CLCA4, LAIR2, COL10A1, PIP, ADH7, KRT15, MYH14, PAX1, MUC21, CRABP2, PAGE2, MMP11, EHF, GBP6, SLURP1, UPK1A, KLHL41, XIRP2, CXCL2, WIF1, POF1B, PRH1, AMTN, PRELP, SPRR2E, CYSRT1, SPINK7, MMRN1, ADGRF1, S100A7, TTN, ARG1, SLC16A9, ITLN1, MYOC, SNX31, VTCN1, IL6, GPR15LG, ELF3, S100A7A, AKR1B10, DAPL1, SERPINB2, RAB25, MX1, SPRR2D, VSIG2, ALDH3A1, ENDOU, DSC1, CXCL10, LPO, HOPX, IFIT3, BNIPL, FOXM1, TTC9, CXCL13, MAMDC2, CHRDL1, IL36G, ANGPTL1, TMEM45B, CEACAM5, ATP13A4, ATP6V0A4, CRCT1, MYL1, NCCRP1, MYL11, ADAMDEC1, MMP10, MAGEC2, MAGEA4, ABI3BP, CXCL11, EPGN, MAGEA11, GABRP, ANKRD35, SLN, GRHL3, CYP4F3, SCEL, GPR158, NLRP7, ABCA13, TPRG1, SPNS2, MMP12, GCNT3, TMPRSS11A, TNN, MUC22, ANXA9, SCARA5, KRT1, CEACAM7, CYP26A1, FLG, TEX19, C6orf15, FCER1A, TMPRSS11F, PPP1R3C, CEACAM6, RHCG, KRT4, TMPRSS11D, MAB21L4, UPK1B, SH3BGRL2, MUC7, PADI1, PRSS27, PKHD1L1, IGF2BP1, SLC15A1, OMD, TFF1, MB, IFIT2, CLDN10, MUC1, PSCA, MYL2, LYPD2, NOS2, MUC15, CFTR, MMP7, RSAD2, MYT1L, MYZAP, PADI3, SPRR2A, KLK11, SPRR3, KRT13, LGI1, SAA1, ACTA1, MMP13, PRSS3, CST4, EPHX3, SLC5A7, KLK8, GGT6, CCL8, TNFRSF12A, BICDL2, BARX2, MMP1, IFIT1, CRNN, IL36A, MYH7, SERPINB3, MAL, SAMD5, TGM3, LCE3E, VSIG10L, MTARC1, CYP4B1, MMP3, NRAP, SBSN, OGN, SPINK8, OLFM4, CKM, KLK13, CILP, PRH2, BRDT, IL24, OR7C1, RELN, G0S2, ABCA12, CIDEB, CAPN14, ALDH3B2, HPGD, LTF, ACP3, ZNF750, UBD, CYP2C18, CNFN, APLN, SORBS2, FAM3D, ADH1B, LCN2, RNF212, SPRR2G, SPINK5, CES1, SERPINB10, SERPINB11, S100P, DEFB1, IFI6, KRT78, C7, ELAPOR1, TKTL1, WNK2, TMPRSS2, COL22A1, FUT3, RCCD1, SUSD4, HOXD13, IL1B

Column: ganc-06-328-s001.xlsx-Supp_Table_6-Unnamed_2
Caption: of mapped reads, reads mapped to exonic, intronic and intergenic regions are provided in **Supplementary Table 3**
Genes (19): CCND1, CDK6, FGFR1, ANLN, CCND3, CCNE1, MAP2K1, CCNF, PLAG1, KIF23, PIAS1, NFIA, CDC25A, ITPR1, CDC14A, WEE1, CHEK1, ATF6, LGALS3

Column: ganc-06-328-s001.xlsx-Supp_Table_6-Unnamed_4; ganc-06-328-s001.xlsx-Supp_Table_6-Unnamed_5
Caption: of mapped reads, reads mapped to exonic, intronic and intergenic regions are provided in **Supplementary Table 3**
Genes (18): SOCS3, CCND1, CHEK1, WEE1, BCL2L2, CCNE1, CDKN1A, CCNF, TP63, ATF6, ABCE1, CDK6, ANLN, AGO1, ABL1, CCNE2, CDC25A, CDC14A
